Paper: PMC10010028
Gene lists read by software from the paper's tables and supplementary files (Rummagene). Names were converted to human gene symbols, whatever the organism studied; row order is not kept.

Column: 12964_2023_1084_MOESM3_ESM.xlsx-BEAS-2B_PD-L1-APEX2-Gene_name
Caption: lysosomal degradation, are also involved in the formation and secretion of extracellular vesicles (EVs) [**3**]  Additional file 2. Table S1. PD-L1-APEX2 BEAS-2B
Genes (435): AKAP13 PRKCI ACTN1 MAP4 IST1 CRIP2 EPRS1 SNX1 MTCL2 NUF2 HLA-A GNAI3 PRKAR2A DIAPH3 DNMBP EPB41L2 DCTN1 RAB5B GEMIN5 INPPL1 KIF13A SQSTM1 RIPK1 GIGYF2 BAIAP2 ASAP1 SNAP23 TRIO PHLDB2 SPTBN1 PSMC3 RRAS2 GNA11 PARD3 GNAI2 CSRP1 BUB1B VCL HDLBP EPS8 EDC4 RBMX GNB2 RAC2 NEDD1 PLS3 PRAG1 WDR1 KIF20A PEF1 G6PD VPS35 PLCG1 SPTAN1 CYFIP1 CAST SH3BP4 HLA-C DNAJA1 WASF2 OSBPL9 DYNC1H1 DST ATP2B1 USP24 UBR4 BCR KPNB1 AKAP11 UTRN KPNA6 ARHGEF10 TBC1D15 DCBLD2 FKBP15 SHISA2 ERBIN ZNRD2 PLXNB2 NRP1 RELA PTPN11 OTUB1 CLIC4 ESYT1 MAPRE1 PPP2R1A USP5 ANXA11 RRM1 IMPDH2 AARS1 DBN1 RAI14 TRIP6 KEAP1 FLNA HUWE1 TPD52L2 TJP2 CIP2A SCRIB RAC1 HCFC1 KLC2 TK1 GFPT2 TBC1D2 PDCD6IP ITGA3 NUP153 SIRPA TMOD3 GPRIN1 PDCD6 DYSF KHSRP KIF5B NMT1 ATXN2 BAG3 ADAM9 CDC42BPB CBR1 PRKAR1A CTNND1 VPS4B STAT3 CAPZB CACYBP HSPA8 RTCB MTCL1 CRKL CDV3 ARHGAP29 ZYX ARFGAP1 FERMT2 AHNAK CLIC1 AXL USP14 OGA DDX1 PDLIM5 ABI2 PDLIM4 HGS PI4KA DSG2 PKP2 TP53BP2 LMO7 SNX9 CAPN2 RAB8A PCBP1 ERCC6L CAPRIN1 VCP CIAPIN1 EGFR PPP1R18 SBF1 NCKAP1 NDC80 LRRFIP1 VASP DLG1 NDRG3 SUN1 TACC3 TAB2 ANKHD1 SFN CAP2 UBAP2 ITGA6 FARP2 STAT1 TTK SEC16A ATG3 SVIL RPA1 MYOF SYNE2 MT2A GLRX3 PACSIN2 CTNNB1 KIF14 PSMC5 DOCK10 CPNE3 TP53BP1 CLTC CAVIN1 ABI1 TNS1 KANK2 UBE2O CNOT1 PAWR MCAM ROCK1 TNS3 DOCK7 SLC3A2 MYH10 RAPH1 ARHGAP21 NCAPH UBAP2L ACLY ABHD12 CD274 PTPN1 FRYL MYO6 CORO1C MARCKS NSFL1C NEK9 ACTR2 PTPN14 MYO5A ANXA6 DIAPH1 FBLIM1 CDH2 DNAJC7 CIT ITGB1 EIF3L GNAS LUZP1 SPECC1L RAB14 HEATR1 MYH9 WNK1 EPHB2 KLC1 PFKP PTPRF PRKCA KIF2C HECTD1 PML ATP1A1 TGFB1I1 EZR FLNC LASP1 RHOC ACTN4 MAP1B MACF1 YWHAG METAP1 SPART PLIN3 TJP1 EIF3A CEP97 TACC1 NUBP2 LIMCH1 BCAR1 AHNAK2 GAPVD1 PHLDB1 TUBGCP2 PSMD12 TSG101 RIPOR1 PALM2AKAP2 LGALS3 KIF1B MYO18A FLNB BASP1 HMOX2 CAD ADD1 INF2 IPO5 AMOTL2 TUBGCP3 CLASP1 ADSS2 NFKB2 TAGLN2 CASK GART RABGAP1 S100A16 CNOT12 TNPO1 MPDZ KIF11 KNTC1 GBF1 RTN4 ZDHHC5 ERBB2 CTNNA1 RANBP2 CAV1 KIF2A CAPZA2 CTTN NECTIN2 SNTB2 SEC23IP PTPN12 SPECC1 IARS1 ATXN2L FHL1 EIF3B SKA3 GNAQ KIF4A GBE1 RFTN1 ATP2B4 KIDINS220 LPP HARS1 JAK1 TPM3 TGM2 EIF4G1 GAK EPS8L2 PSMC2 ACSL4 CDC37 EIF3I SMC4 NCAPD2 SRGAP2 LMNA RHOA CHORDC1 ANXA7 PALLD PPP1R12A AIMP1 ITGB4 DUT MSN CAPG NOTCH2 PGRMC2 SMC2 SMAD2 RALB CDC42BPA CEP170 PDLIM1 ROCK2 DBNL PPP4R1 SMN1 TRAF2 PAK2 EIF2S3 FHL2 SNAP29 PARP4 ZNF185 TLN1 CALD1 CKAP5 DCTN2 FILIP1L GFPT1 EIF4B STAM NIBAN1 EPS15L1 TES AFDN FRMD4A PRRC2C CD2AP TBCB PSMD11 CORO1B GSPT1 AKAP12 RARS1 CNN2 CEP55 USP9X CSPG4 PTK7 ABCC1 OSBP DPYSL2 LIMD1 SACK1D PNPLA6 TFRC IQGAP1 TAGLN ARHGEF17 HSPA1A MYLK RAB7A EML4 FLOT1 TLN2 ANLN CSDE1 STK10 FASN SEC24C SPAG9 LIMA1 PXN AJUBA ACTR3 UBA1 PTPRK HLA-B CNN3 AFAP1 TANC2 OTUD4 PKP4

Column: 12964_2023_1084_MOESM4_ESM.xlsx-top_Q_EV_proteins-Unnamed_1
Caption: EGFR cell lines, including proximity of PD-L1 to EGFR and ESCRT components (Additional file **4**)  Additional file 3. Table S2. EV proteins
Genes (254): IST1 ITGA6 HTRA1 CPNE2 LSR M6PR VTA1 BROX GLIPR2 DPP4 JUP EPCAM UGDH GPRC5A TNC GNAS SLC2A1 EHD4 ADAM10 ICAM1 GSTZ1 ATP6V0D1 AHCY MAPK1IP1L SLC29A1 CLU ALDH16A1 EPHA2 S100A16 GNAQ EPHB2 STAM SLC39A14 MX1 RAB5B LGALS3BP CD44 CTNNA1 EML2 S100A10 MELTF FLOT1 ITGA3 CD276 PTTG1IP SLC16A1 PTPRJ CTNND1 HLA-A SLC16A3 CD63 SRI SNAP23 SLC7A1 RALA TNFRSF10B DSG3 ANXA6 SLC44A1 CA12 SERINC1 IGSF8 PLAUR ITGA2 RAB7A TGFBI S100A9 LOXL2 WDR1 ANXA5 SLC1A4 ARF6 BST2 ATP2B4 THY1 KRT2 TACSTD2 SPNS1 GNG12 CLDN11 TMEM106B PTGFRN DIP2B RAB8A RRAS2 ITGA4 CD9 STX12 ENG STON2 PLAU PLD3 CNTN1 RHOF SLC3A2 NPTN CLTA RAB8B CPNE1 DSC1 PAPPA FTH1 ASS1 ITGB1 GALK1 CD81 PLSCR1 ATP6V0A1 CHMP1A ATP1A1 TRAF2 ITGAV ABCC2 DSP FLOT2 TPP2 RAB13 PYGL VPS4B BSG USP8 PDCD6 GNAI1 TM4SF1 ATP1B3 NPC1 CD55 TPBG GNAI3 SFT2D2 DNAJA1 MYO1B ANXA4 PEF1 VIM CLDN1 ACO1 MARCKS CHMP4A KYNU SLC44A2 SLC7A11 TOLLIP ITGA5 STOM VPS37B STX4 FN1 PFKL CHMP4B TFRC TRIM23 ATP2B1 PLXNB2 LAMA5 MUC5AC AGRN FBLN2 MYADM PDCD6IP HLA-B F3 GLA VPS4A MYO1C MME RRAS ACTB YWHAB S100A14 H4C1 CD59 DCXR CEMIP2 NRP1 EIF4A2 SPINT2 BLVRB NCKAP1 UXS1 ATP1B1 C3 ILK ANPEP LAMB1 CTNNB1 GNAI2 ADGRG1 SCARB2 STX7 AKR1C1 SLC1A5 CD99 GNB2 S100A8 RAP1B PYCR3 TUBA4A TUBB ASL ECE1 FTL CEP55 LRP1 CD151 ALDH9A1 LAMC1 ANXA11 MPZL1 FLNC PRDX2 CLTC RHOG BLMH KIF23 CDCP1 ZNF638 CHMP2A RHOA CD109 BASP1 LAMP1 ABCC1 B2M MARCKSL1 EHD1 KIDINS220 SDCBP PVR TSG101 LAMP2 RAB5C ITGB3 CASP14 MFGE8 RAB21 CD82 COL4A2 DSG2 SDC4 EGFR ITGB4 F11R ITGA1 MVP ADAM9 RAB35 ANXA7 DCBLD2 TSPAN6 ALDH1A1 DYNC1H1 PODXL SLC7A5

Column: 12964_2023_1084_MOESM5_ESM.xlsx-H1650_PD-L1-APEX2-Gene_names
Caption: EcoDry Premix. Quantitative RT-PCR was performed using appropriate primer pairs indicated in Additional file **5**  Additional file 4. Table S3. PD-L1-APEX2 H1650
Genes (649): PSMC5 KEAP1 SYNPO ZDHHC5 AHNAK2 CSE1L LASP1 VPS26A GEMIN5 TPX2 CNN2 CARMIL1 ANKRD17 PFN2 EIF2AK2 KIF13A MCMBP AHNAK IFIT3 NUMA1 NUP188 HSPBP1 PPP2R1A IDH1 RAB35 CDK5 XPO5 HSPA4 PLCG1 TJP2 RPS24 ALDOA CCT3 CIAPIN1 USP14 EDC4 DPYSL2 THUMPD1 PPA1 TJP1 ABCE1 NHERF1 NENF ACTB WARS1 FKBP15 PPFIA1 RPL5 UGP2 MARCKSL1 UBA1 SPCS2 MPRIP MGST1 PURB SCRIB PRDX4 TGM2 KPNA2 DBN1 CAV1 FHOD1 CCT5 KIF11 PARP14 RALA ITGA3 PRMT1 XPO1 SLC25A5 CRIP2 DIP2B MAP1B SPECC1 HSP90AA1 PPFIBP1 ALDH18A1 LARS1 ARFGAP3 ABCC1 PPP1R12A GDI2 ZYX SEC23B CTTN ANXA7 HSPH1 PDIA6 ATG4B JUP HDLBP ACSL3 TUBA1B HNRNPF TRIM25 PFKP RUVBL2 SLC25A11 YWHAE IVL TAF15 KHSRP ADO KIF20A NDRG1 BAG3 CTNNB1 MTCL2 UBAP2 CDCP1 OSBPL9 NUP88 FBXO2 PGAM5 UACA KANK2 FKBP4 ATXN2L OSBPL3 TFRC ETF1 SLC39A14 SLC3A2 MAVS YWHAZ RRAS2 WNK1 TUBB3 PRDX6 PGD CCDC6 AAK1 PPP3CA TRAP1 PPP1R18 CTNNA1 DTX3L TMPO CNBP CIP2A HNRNPK BAIAP2 PUM1 SNAP23 LARP4 TARDBP RNH1 SVIL RAB1A OAS3 RPS3 FLII DSG2 DDX6 PRRC2C RTN4 CANX YWHAB RASA1 PPME1 CHORDC1 ERAP1 PDLIM1 ACP1 ATP2B1 NUP155 PTPN11 NCAPD2 MUC19 FAM120A IPO5 SMC4 PABPC1 MATR3 YWHAQ ADAMDEC1 CORO1B BOP1 NOP58 PRKAR1A TIPRL EIF4H GCN1 FUBP3 RPS11 DIAPH1 ANXA1 FASN DNMBP CCT4 GIGYF2 BASP1 COPB2 USO1 ACTR3 UTRN STOM TACSTD2 BCR UBE2L3 IQGAP1 TARS1 PXN EPB41L2 GPD2 EPS8L2 CRKL DYNLL1 STK10 GNAI2 PDCD6IP CDH3 RACGAP1 STAM RPL6 MSN GAK FLNA ANXA11 EIF3D PARK7 UBE3A DARS1 EGFR PRDX5 ESYT1 DNAJC13 KIF15 PCNA RPS6 TPM4 ARPC1B P4HB GORASP1 NUDCD1 ARHGAP29 PML UPF1 IFIT2 NCKAP1 TLN1 VDAC2 MCM3 SRPRA ACTN1 RPSA HMOX2 FXR2 EIF3B HELZ2 PDIA4 RAB5C NAT10 PAIP1 OGT EIF3F PRKDC CDK6 IMMT CACYBP PLIN3 ATP2B4 CDC37 CKAP5 HLA-C ACTG1 BAIAP2L1 PFKL LDHB DNAJA2 EHD4 CFL1 EIF4G1 EZR DSG3 EPB41L1 GNAI1 DDX39B LRBA GNAS PATL1 ZNF185 EEF1D EIF3H SNAP29 FHL2 GFPT2 AFAP1 CAPG WASF2 ACTN4 RUFY1 CASK PARD3 MYO1E PRRC2B NCDN CTNND1 LPP DYNC1LI2 OGFR LIMD1 MYL6 PKP2 CAVIN1 EIF3L LGALS1 KIF4A CCT6A ATP1A1 TXNRD1 BCCIP TECR RPS3A TAX1BP1 COBLL1 BCAR1 MIF BLVRA EPHA2 TRAFD1 EIF4B WDR1 GNAO1 EIF2S1 STAU1 NMT1 NOSIP DDX21 SMC2 FERMT2 HSD17B10 TK1 CAMK2D CLIC4 SACK1H ITGB1 RPL23 EIF3E CNOT12 OTUB1 FAF2 TSN TP53BP1 CSDE1 SLC26A2 UBR4 GTF3C1 S100A11 PTPN1 SNRPD1 NRDC S100A10 EML4 SLC4A7 OGDH ITPK1 LMAN1 EHD1 HIP1R MYH14 OSBP PFN1 STIP1 PAICS AP1G1 HM13 CORO1C MYOF FLNB LIMA1 PCBP1 ATXN2 CDC42BPA BUB3 SERPINH1 LSM12 DDX18 PSMG1 NR3C1 TRIOBP TRIM28 SHTN1 USP5 MKI67 HSP90AB1 CNOT1 GBE1 CAT PVR PSMD3 PSMC6 RHOA CXADR SRM ARL1 CAPZA1 HTATSF1 ARPC3 IMPDH2 HLA-A ATG3 PPP1R9B MYH9 ITGA6 MAPRE1 SFN MARCKS ABHD12 UBAP2L SDC4 TACC1 AP2A1 DVL2 HSP90B1 HNRNPL RAB13 RPL18A DYNC1H1 TRIP12 CD274 RAPH1 ARHGAP21 USP10 FBLIM1 SMARCA5 SPTAN1 SEC23IP EPRS1 SPTLC1 CAMK2G CAPN1 NUBP2 TRIP6 TKT ADAR SH3GL1 GMPS NFKB2 PHLDB2 NIBAN2 SPAG9 PIP4K2B SLC1A5 GCLM LARP1 PICALM CCN1 TUBB8 ENDOD1 RPS21 PTPN12 FXR1 EPS15 YWHAG ROCK2 RIGI STAT3 SERPINB6 ATP1B1 UPP1 SEC13 SNTB2 HUWE1 CAPN2 CLIP1 AP2M1 STRAP DNAJA1 PCDH1 TAGLN2 TFG RPS15A MAP7D1 ZC3HAV1 CAPZA2 AHR PLS3 USP15 RPS5 AIMP2 TRIP13 RIF1 TES LAP3 CCT2 SLC2A1 PALLD PXDN NEK9 STAT1 TNS3 RAN KPNB1 HSPA2 C8orf33 HSPA8 CAST VASP CTPS1 DSTN ABI1 RPLP1 SLMAP PSMC2 PPP1R13L DSP PAPSS1 PKP3 KIF5B TJP3 KIAA1671 CAND1 RPL10 ZNRD2 AIMP1 ATP2A2 ACTR2 EIF3I USP9X FHL1 TWF1 NSUN2 MYH10 PRKCD MPDZ COPB1 DBNL MCM7 GAPDH COL17A1 GLS CARM1 LRRFIP1 KPNA4 RHOC OGA CKAP4 EHBP1 LUZP1 RDX MACF1 CAPRIN1 SHCBP1 CSRP1 AARS1 CYFIP1 PPL SEC16A AFAP1L2 RAB5A GOLGA2 AKAP13 GART VCP VPS35 CLTC RPN2 MYO18A ADD1 KIDINS220 ITGB4 NEDD4 PHGDH CLIC1 PEG10 PLOD2 XPOT CDC42 NUP93 CAPZB GFPT1 DHX9 GPHN TWF2 ERBB2 INF2 ANLN SPTBN1 RPL9 GBF1 COMT MISP COPA TBC1D15 PSMC4 CALD1 NIBAN1 TGFBI ARHGAP35 STT3B ERBIN DDX1 CCS MINK1 LSR PSMC3 RAI14 EHD2 PSMC1 DLG1 GET4 LMNA ABCF1 HSPA5 GGA2 RARS1 NPM1 PI4KA TOP2A HARS1 PUF60 NCEH1 AFDN IARS1 GNAI3 VAPA ILK SQSTM1 CNN3 ZC3H7A RANBP2 PYCR3 MYO1B ARHGEF1 CAD G6PD EIF3G PALM2AKAP2 EEF2 SPATS2L SUN1 ACLY PHLDB1 PACSIN2 NHSL3 AHCY PDLIM7 TRIO ALDOC MAP4 SCAMP3 MX1 ARFGAP1 IPO7 PDLIM5 ROCK1 STAT2 CDH1
